Source: Rummagene, which extracts columns of genes from supplementary tables. Genes are given as human symbols even where the study used another organism, and not in the table's order.

Genes (18): AMIGO2, C3, COL15A1, COL25A1, COL5A1, COL5A3, CXCL10, GBP2, LCN2, MMP3, MMP9, P4HA1, P4HA2, P4HA3, PLOD2, PSMB8, SRGN, TIMP1
Column: AD-16-3-1709-s.pdf-0-Gene

Genes (13): AMIGO2, C3, COL15A1, COL25A1, COL5A1, COL5A3, GBP2, LCN2, P4HA1, P4HA2, P4HA3, PLOD2, TIMP1
Column: AD-16-3-1709-s.pdf-3-Mitochondria_form

Paper: PMC12096905
